Paper: PMC10572409
Source: Rummagene, which extracts columns of genes from supplementary tables. Genes are given as human symbols even where the study used another organism, and not in the table's order.

Column: jhc-10-1767.nxml--Description
Caption: exhausted T cells were more strongly associated with CKS2 than other immune cell markers (**Table 1**)  Correlation Analysis Between CKS2 and Related Immune MarkersCorTAMCD68IL10MonocycleCSF1R(CD115)M1 MacrophageROS1M2 MacrophageVSIG4DCsCD1CNRP1NeutrophilsITGAMTh1STAT1TBX21CD4IFNGTh2STAT6CXCR4CCR4TregCCR8STAT5BTGFB1NKsKIR2DS4B cellCD79AKRT20T-cell exhaustionCTLA4HAVCR2 (TIM-3)LAG3GZMBPDL1
Genes (25): CCR4, CCR8, CD1C, CD274, CD4, CD68, CD79A, CTLA4, CXCR4, GZMB, IFNG, IL10, ITGAM, KIR2DS4, KRT20, LAG3, NRP1, ROS1, STAT1, STAT5B, STAT6, STIM1, TBX21, TGFB1, VSIG4
